Gene lists read by software from the paper's tables and supplementary files (Rummagene). Names were converted to human gene symbols, whatever the organism studied; row order is not kept.

Genes (8): ANO2, CACNA1F, CRX, GAPDH, HCN1, KCNB1, KCNV2, SCN2A
Column: iovs-61-11-44.nxml--Gene
Caption: cells (hECs). The corresponding primers of the genes of interest are listed in the **Table**  Primers used in Quantitative PCR Analysis of PRP Differentiation from hESCGAPDHKCNV2KCNB1SCN2AHCN1CACNA1FCACNAIDTMEM16BPMCACRX

Paper: PMC7533729
